Gene lists read by software from the paper's tables and supplementary files (Rummagene). Names were converted to human gene symbols, whatever the organism studied; row order is not kept.

Genes (12): MYH1, MYH2, MYH4, MYH9, MYL11, MYL2, MYL6B, TNNI1, TNNI2, TNNT3, TPM1, TPM3
Column: 41598_2018_Article_22069.nxml--Unnamed_4
Caption: myofilament and ribosomal proteins among zebrafish and humans is presented in Tables 1 and **2**  List of identified crotonylated ribosomal proteins in zebrafish embryosGene namesRPS11RPS12RPS13RPS19RPS2RPS23RPS24RPS25RPS6RPS9RPLP0RPL13RPL13ARPL18RPL19RPL27RPL34RPL38RPL4RPL7ARPS27A

Genes (21): RPL13, RPL13A, RPL18, RPL19, RPL27, RPL34, RPL38, RPL4, RPL7A, RPLP0, RPS11, RPS12, RPS13, RPS19, RPS2, RPS23, RPS24, RPS25, RPS27A, RPS6, RPS9
Column: 41598_2018_Article_22069.nxml--Unnamed_5

Paper: PMC5827021
